Gene lists read by software from the paper's tables and supplementary files (Rummagene). Names were converted to human gene symbols, whatever the organism studied; row order is not kept.

Genes (10): CLCN5 CNGA1 GABRD KCNJ15 KCNJ16 KCNMA1 KCNN4 MCOLN3 SCNN1D TRPC7
Column: fphar-13-889142.nxml--Gene; fphar-13-889142.nxml--Ensemble_ID
Caption: 6A, B. The detailed information on the ICRGs from the signature is shown in **Table 2**  Detailed information of the ICRGs in the prognostic signatureENSG00000156113ENSG00000104783ENSG00000198515ENSG00000157551ENSG00000153822ENSG00000069018ENSG00000055732ENSG00000162572ENSG00000187730ENSG00000171365

Genes (14): KCNK1 KCNK10 KCNK12 KCNK13 KCNK15 KCNK16 KCNK17 KCNK18 KCNK2 KCNK3 KCNK4 KCNK5 KCNK6 KCNK9
Column: Table1.xlsx-Sheet1-Target_abbreviated_name
Caption: Click here for additional data file

Genes (277): ANO1 AQP1 AQP10 AQP11 AQP2 AQP3 AQP4 AQP5 AQP6 AQP7 AQP8 AQP9 ASIC1 ASIC2 ASIC3 CACNA1A CACNA1B CACNA1C CACNA1D CACNA1E CACNA1F CACNA1G CACNA1H CACNA1I CACNA1S CATSPER1 CATSPER2 CATSPER3 CATSPER4 CFTR CHRNA1 CHRNA10 CHRNA2 CHRNA3 CHRNA4 CHRNA5 CHRNA6 CHRNA7 CHRNA9 CHRNB1 CHRNB2 CHRNB3 CHRNB4 CHRND CHRNE CHRNG CLCN1 CLCN2 CLCN3 CLCN4 CLCN5 CLCN6 CLCN7 CLCNKA CLCNKB CNGA1 CNGA2 CNGA3 CNGA4 CNGB1 CNGB3 GABRA1 GABRA2 GABRA3 GABRA4 GABRA5 GABRA6 GABRB1 GABRB2 GABRB3 GABRD GABRE GABRG1 GABRG2 GABRG3 GABRP GABRQ GABRR1 GABRR2 GABRR3 GJA1 GJA10 GJA3 GJA4 GJA5 GJA8 GJA9 GJB1 GJB2 GJB3 GJB4 GJB5 GJB6 GJB7 GJC1 GJC2 GJC3 GJD2 GJD3 GJD4 GJE1 GLRA1 GLRA2 GLRA3 GLRB GRIA1 GRIA2 GRIA3 GRIA4 GRID1 GRID2 GRIK1 GRIK2 GRIK3 GRIK4 GRIK5 GRIN1 GRIN2A GRIN2B GRIN2C GRIN2D GRIN3A GRIN3B HCN1 HCN2 HCN3 HCN4 HTR3A HTR3B HTR3C HTR3D HTR3E HVCN1 ITPR1 ITPR2 ITPR3 KCNA1 KCNA10 KCNA2 KCNA3 KCNA4 KCNA5 KCNA6 KCNA7 KCNB1 KCNB2 KCNC1 KCNC2 KCNC3 KCNC4 KCND1 KCND2 KCND3 KCNF1 KCNG1 KCNG2 KCNG3 KCNG4 KCNH1 KCNH2 KCNH3 KCNH4 KCNH5 KCNH6 KCNH7 KCNH8 KCNJ1 KCNJ10 KCNJ11 KCNJ12 KCNJ13 KCNJ14 KCNJ15 KCNJ16 KCNJ2 KCNJ3 KCNJ4 KCNJ5 KCNJ6 KCNJ8 KCNJ9 KCNK1 KCNK10 KCNK12 KCNK13 KCNK15 KCNK16 KCNK17 KCNK18 KCNK2 KCNK3 KCNK4 KCNK5 KCNK6 KCNK7 KCNK9 KCNMA1 KCNN1 KCNN2 KCNN3 KCNN4 KCNQ1 KCNQ2 KCNQ3 KCNQ4 KCNQ5 KCNS1 KCNS2 KCNS3 KCNT1 KCNT2 KCNU1 KCNV1 KCNV2 MCOLN1 MCOLN2 MCOLN3 MIP NALCN ORAI1 ORAI2 ORAI3 P2RX1 P2RX2 P2RX3 P2RX4 P2RX5 P2RX6 P2RX7 PANX1 PANX2 PANX3 PIEZO1 PIEZO2 PKD2 PKD2L1 PKD2L2 RYR1 RYR2 RYR3 SCN10A SCN11A SCN1A SCN2A SCN3A SCN4A SCN5A SCN8A SCN9A SCNN1A SCNN1B SCNN1D SCNN1G TPCN1 TPCN2 TRPA1 TRPC1 TRPC3 TRPC4 TRPC5 TRPC6 TRPC7 TRPM1 TRPM2 TRPM3 TRPM4 TRPM5 TRPM6 TRPM7 TRPM8 TRPV1 TRPV2 TRPV3 TRPV4 TRPV5 TRPV6 ZACN
Column: Table1.xlsx-Sheet1-HGNC_symbol
Caption: Click here for additional data file

Paper: PMC9198310
